Gene lists read by software from the paper's tables and supplementary files (Rummagene). Names were converted to human gene symbols, whatever the organism studied; row order is not kept.

Genes (1968): SNX1 BIN2 CRK EMC1 PRDX1 COLGALT1 ETHE1 SUSD2 DLG5 CUL3 UPF1 TMEM63A TXNDC5 UQCRH AGT PDCD6IP DIABLO MGME1 STING1 VCL UAP1 FLNB FIS1 LAGE3 PCMT1 PARP9 PLTP APEX1 PRPF6 TRIM2 RPL24 CLASP1 CENPV ACSS3 CPSF7 MYO1C PON2 UNC93B1 BAG2 GFPT1 ZC3H14 CTNNA1 CCDC124 DBNL APOC2 LGALS3BP HLA-DRB1 DDX24 WDR33 EEF1G RBBP7 CAMK1 SLC35A5 MCM6 KPNA1 NAP1L4 CAMP ARF4 DDX39A EMILIN1 SLC25A10 EXOSC2 PRXL2A AGO2 RHOG POR AP1B1 HEXB PSMC3 CCDC22 MT-ND2 IKBIP ANP32A ABCD4 HNRNPAB BST2 FH PSMC6 CPN1 RPS12 ANP32E CRYZ RASAL1 UQCRFS1 THY1 CBR1 LRPPRC PSMB5 GIMAP1 RPL10 CAND1 CCDC87 TOM1 ALAD OXCT1 IMMT SCP2 RAP1B RBM4B SCPEP1 CCN1 IST1 LAMTOR3 CPT2 APMAP SYNJ2BP-COX16 TOP2A SRSF2 LUC7L3 FMNL1 ERP29 MUC5B NDUFS3 GOSR2 C1R PTER AFDN MRC2 CPA3 CAPN1 DNAJA1 CLIC1 CD63 NCBP1 NCBP2 NSUN2 SNX3 NAE1 ACOT7 PPIA LMNA VASP MAGT1 ILKAP UBA5 DDRGK1 MCU BAG3 GGCT CPS1 ANPEP RRBP1 KHDRBS1 GMFG RCN2 RAB31 MICAL1 RPL32 PARP4 PFDN6 RPS5 PLOD1 TMED7-TICAM2 ACLY RSL1D1 EIF3B RPL18 CEP131 RPL4 CRTAP RBBP9 AOC3 OGDH CHMP4B SYAP1 ORM1 ARL2BP UQCRC1 PSMB9 ARFGAP3 HSPG2 EPDR1 ATP1B3 VDAC3 CHORDC1 COTL1 CYFIP1 CRKL TTC38 DARS2 GNAS MAPK1 SLC75A1 PTMS CTNND1 PSME2 FBLIM1 GBF1 AZU1 MYO1G EXOC4 ZC3H4 TCP1 PEAK1 DNAJA2 PLIN3 SF3B1 COL1A2 SOD3 CTSZ SERPINF1 ZMYM3 NDUFS7 SLC1A5 ALOX5AP APOB GOLGA2 TFG U2AF2 G3BP2 ILF3 ADPRS SARNP PSMD11 FAF2 GORASP2 GNPDA1 C4BPA PIP4K2A DCTN1 ERLIN1 GALK1 AMPD2 SNRPA1 PRKACA ATP6V0A1 RAB8A ABHD14B CPM PPP4R1 GAA NEXN PRTN3 ARFIP1 F13A1 HNRNPA0 ADRM1 PSMD3 ASAH1 RANBP2 WASHC2C SLC2A1 RPL8 AGO1 PGRMC2 ERO1A G6PD DDOST TF COL1A1 SPTB HSP90B1 ARPC5 HNRNPH1 LGALS3 TIMM50 UTRN USP5 ACSS1 PA2G4 STX7 UBA2 YWHAQ FAM89B SFXN3 DCPH1 RAB2A RPL13 GNAI2 SEC24D HPRT1 CP PLD3 TYMP OGFR PDLIM5 CD163 TMEM106B GTF2I BTF3 SLIRP CAPZA2 INF2 COA3 TP53BP1 S100A9 ASS1 HYOU1 SRSF7 OGT CCDC51 AIFM1 CHP1 ITIH4 MTCH1 CES1 BLVRA SEC61A1 HIP1R WFS1 QNG1 CTSH HSPA8 RBM8A ECHS1 PPP3CC NHERF2 SERPINB9 STARD10 COASY ARL1 RPS10 H4C1 ANAPC4 SRSF6 RPS27A OXSR1 SEC63 ATP5PO SNCG TPSAB1 MIX23 GC RPS29 ANKRD22 ACAT1 FMO5 SH3KBP1 GRPEL1 SFN GCLC SLC67A1 DPM3 PHGDH AGPAT5 CARS1 S100A4 PACSIN2 EFEMP1 SYNCRIP HACL2 ACADM SNRPB2 PEBP1 ENO3 PRPSAP1 CNN2 LRP1 PAICS NUDC GDI2 PHB2 LSM8 BSPRY TRA2B CRYAB DYNC1H1 SRP72 ITGB4 RPL5 RPRD1B CAPN2 OCIAD2 CCT3 NAPRT NASP VIM MLEC LRCH3 AP2S1 HNRNPR FAM120A RTCA HSD17B10 ATP6V0D1 EML2 LDHA VAPB LAMB3 SCRN1 TALDO1 MSN NDUFS8 SQSTM1 ACOX1 TMT1B EFHD2 SERPIND1 FLNC TEX10 ATP13A1 LIMS1 RNASET2 NNMT RAC2 DHX15 DOCK9 AK4 USP14 CORO1A ARSA VDAC1 MVP PLEC ME2 GNB4 CLINT1 BID LARS1 PDIA5 PSME1 ANXA11 C16orf89 CSE1L TKT GLG1 COX4I1 MAT2B RPL11 CKB RNH1 TUBG2 SPTLC1 GLO1 EIF5B SMC3 UGDH PSMA6 MNDA PRKD2 PDHA1 PPP2R1A HINT2 GLYR1 H1-5 CRLF3 MYH14 SEC31A PPME1 STOM TMEM43 DCPS PFN1 DNAJC3 RARS1 LHPP SAMM50 DYNC1LI2 MRE11 BCLAF1 RAN GMPR2 DDX3X ZNF362 FKBP1A RUFY1 YARS2 CD55 RPN2 TAF15 LRPAP1 MTA2 CFH EHD2 DPT STAT5B FN3KRP SAP18 SEC11A MAPRE1 SFTPA1 CA1 RNF5 SORD PABPC1 SERPINB1 HDGFL2 FUBP1 SH3PXD2B PLG SMCHD1 SLC25A6 EIF3E ARHGEF1 HGS BOLA2 MYL9 NAPSA CUL1 HMGCL RARRES2 EDC4 DSTN LMO7 TRIP11 LAMA4 CAPZA1 ERAP1 CCT8 CAP1 BPHL HLA-A DDX5 SERPINA3 DES ALDH2 GBP1 MDH2 EIF6 UBA52 EIF5A CSTF2T FABP3 PRELP ICAM1 TUBB2A SMS PSMB3 CIRBP TWF2 SDHB RBBP5 ACSL3 CYB5A HNRNPA1 SF3A1 SDHA ACSL5 SSBP1 GRN EPCAM NANS CD14 SACM1L PCBP2 FSCN1 SON PGAM1 TRIM47 TP53I11 LAMC1 LXN PNPT1 RHOC SIL1 MFAP1 ACTN1 LMNB2 CTNNB1 PLS3 MBNL1 ECI1 C8orf82 CYBRD1 CNBP FASN XRCC6 LRG1 KPNB1 DPP3 PPA1 HP ENO1 HLA-C PARK7 RANBP10 F2 HNRNPA2B1 SNRPD2 PEPD LDHB CCDC28A HOPX CYBB VBP1 FTO DDB1 SURF4 HNRNPL TRIM25 CYP2S1 APCS STXBP2 GPD2 COX7A2 SNRNP200 TNS1 RAB8B YAP1 IRGQ LEMD3 SPINT2 SLC2A3 SRRM2 MPO PRPF8 H3C15 TBL2 HLA-DPA1 THUMPD3 STUB1 GAPDH DHRS7B HBA1 JPT1 HDHD5 ESYT1 PRKAR2A TIMP1 CIAO1 GPI AKR1D1 PTRH2 PSMC5 RBM39 DPM1 TUBB4B EIF2S2 CS NONO LANCL1 NENF PDXK CLPTM1 CLTC TM9SF3 PURA RIC8A CALU TARS1 XRCC5 RPS2 MFN2 CSRP2 UFC1 SMC1A LMNB1 MYO1D SHC1 PTPN23 CCDC9 COMT PDCD4 EDF1 ARPC1B ARPC2 EZR HSPH1 SFTPB EIF4A3 LYZ RAB18 RAD50 USP9X PSMA7 IARS1 TAGLN2 CROCC RPS9 GLB1 CAVIN2 METAP2 HBD PTBP1 SOD1 LYPLA1 EIF4G1 TJP2 SNRPN PDCD5 ATP1A1 SRM PDLIM7 DIAPH1 PPL TES GPNMB UBA6 TPI1 HINT1 RPL10A PITPNB PPP1CA HSP90AB1 XPO4 TBCB RNF185 TJP1 NDUFB11 ATL2 ELANE PRKDC IPO7 PHPT1 PML SUCLG1 HNRNPU MAP2K1 COL12A1 QPRT PTPN12 PLIN2 PNP CCDC6 ARHGEF12 ARL8B SLC39A7 ANXA3 PMPCA ABCE1 TGM2 HSP90AA1 YWHAB RPL19 SF3B2 TARDBP HNRNPH2 TMEM100 TPM4 THRAP3 SF3A2 ACTR3 PSMC4 MFAP2 EIF4B SF3B6 AIMP1 PPT1 MBOAT7 STT3A ACADVL AKR1A1 PRG2 IDH2 DAZAP1 ZYX AUP1 ANKFY1 DDX39B ATAD3A F11R MMS19 COPS6 PRDX5 S100A14 DTYMK FKBP8 C4A TXN PSMD9 DLG1 BCAM TRIP6 UBA1 SPTA1 PTPN1 MAP1S EPS15L1 FGA PON3 TRAP1 YIPF5 HM13 DPYSL2 SPTBN1 CNDP2 ALG2 SRP9 TMEM205 HSD17B11 MAGOH RALY SUMO2 LTA4H SEC13 RPLP1 MAP7D1 NAPA WARS1 NUMA1 HIBCH COPB2 MAPK3 IQGAP2 NUCB2 HLA-DRB5 DDX21 FGG EIF4A2 SLC3A2 ACTL6A SNRPG CA2 PGC TSN AGL PGM2 EVL SNAP23 SERBP1 LSM2 ITGA2 FLOT2 CRABP2 IVD LSS TMED9 IARS2 AVL9 UBE2L3 GPS1 CNP RETN DDX17 PABPN1 TPP1 MT-CO2 SCOC DUSP3 SND1 PIGR PPM1G SNTB2 AGPS AQP3 ABI1 SLC25A5 ATP5F1B RUVBL2 APOA2 NAMPT SERF2 TCERG1 ARFGAP2 ASL SERPINB6 EEF1D ATXN2L TRAPPC4 NQO2 RPL23 HK1 FN1 PSMD10 DNAJB2 PARP1 ANXA4 PSMD12 PDS5A TRAFD1 HSPE1 RTN1 PM20D2 MESD RPS4X HPX PFDN5 RPLP0 KRAS PCOLCE RAD23B NME3 CAVIN1 TRMT112 SERPINH1 DECR1 CCDC127 ARHGDIA RAI14 COX7C ATP2B4 CORO1B PSMB2 QDPR STT3B TTC17 CTBP1 AGR3 PPCS SAA2-SAA4 EPPK1 RCC2 ELOC BORCS6 PCK2 TECR CLASP2 ORM2 MRC1 MACROH2A1 DARS1 PALLD MAP4 SERPING1 AHNAK FABP1 EARS2 CALR SCRIB HDGF ECH1 TSTD1 SUCLA2 TRA2A ITCH CHMP2A LGALS4 AZGP1 JCHAIN NUFIP2 PSMD1 CLIC6 RPS19 PSMD6 CFL1 TUBA1B BAG6 ARHGDIB RPS17 TMEM33 CNOT1 ATP6V1G1 ETFA RPL18A ZC3HAV1 ITIH1 PRKCSH AGFG1 EIF3C TOMM70 EIF2AK2 TUBGCP2 COL5A1 SNX9 MOGS PSMB8 ARHGEF7 PSMD2 RAB35 ANKHD1 SOD2 TNC UBE2M CANX COL6A6 MAVS RBM25 PDCD6 SFXN1 COL6A2 MSTO1 HNRNPC STOML2 FARSA POLDIP3 RPL15 ADAR PBXIP1 NCK1 CUL4B CTSS CMBL GDI1 PTPRC EFEMP2 RALB H2BC14 TSPO CORO1C C1QC DNPH1 HIP1 XPOT MYLK AHSA1 AP3D1 IDH1 SLC25A4 TRIM55 PSMD7 CAPNS1 ANXA6 PTPN6 PSMC1 PPA2 SFPQ FCER1G SUCLG2 CTSD RPL30 PAK2 SCAMP3 UBE4A PUF60 RPS8 FGB NCF4 IGFBP4 SUN2 CAD TNPO1 AARS1 ERP44 S100A16 SNRPD3 PCYT1A RAB6A ACAT2 HSPA6 EIF3D HMOX1 RNF213 PICALM KHSRP PDP1 YWHAE SAE1 MYDGF CTTN SMARCC2 TPM1 GNA14 TRRAP NUCLEOLIN ALDH4A1 LMAN2 PSAP MYO6 GALE HNRNPUL1 GSTA1 ITGAL MMP9 LMCD1 PSME3 RAE1 ATP5F1C CCAR1 NPLOC4 ZC3HAV1L CFI TPP2 IRX4 NSF PLA2G4F STMN2 RPS14 RPS13 TUBA4A APOH HAGH DPYSL3 UGGT1 MMP8 TMEM245 HTATIP2 CPT1A VCAN TAGLN TMPO ANXA5 LCP1 SSRP1 PTCD3 ALDOC CLPTM1L BACC1 RPL14 PDS5B RBMX CAPRIN1 KTN1 ATP6V1H RNPEP FBN1 CCT5 TXNDC17 PLAA UTP18 ADK CSTB MAPK9 U2AF1L4 PARP14 TSNAX RBP4 OAS3 PRPF19 PIR SLC25A1 SPAG9 BGN RPN1 TPR GSTT2B RELA LTF TNXB COPA MAP7 MYL6 DYNLT1 CLIC2 ILK ATP6V1A CAPG SPTBN2 PSMA2 GIMAP4 MT-CO3 SAMHD1 TOP1 SLC25A13 CDC37 NCOA5 PRDX3 H3-7 SNTB1 CNN1 MYO1F UPP1 VTN NDUFV1 CTPS2 S100A13 APOC3 HBB TCOF1 PBDC1 PTMA RAB10 CMPK1 DLD IGFBP3 HUWE1 ZCCHC8 RPS3 H1-10 AGRN SLC25A11 NAT10 RPSA CGN GMDS CERS2 CD5L SBDS SERPINA1 CAPZB EIF4A1 KIF2A ACSL1 MYH11 LPCAT1 AHCYL2 IFI35 RTRAF ITGA3 ACTR2 MRPL44 BKGD PTRHD1 PGM1 RPS7 AK1 PGLS ARFGEF1 DEFA3 PAFAH1B3 PCNP FARSB IMPDH2 SCCPDH ADD1 VARS1 SSR4 EEF1B2 VAV2 RPL3 MRI1 CAT NAXE S100A8 ABCA3 PFKP PGM5 TBXAS1 ATIC COL14A1 TMCO1 NUP54 PHF5A SMARCE1 HCLS1 OPA1 PARVA BSG LAMA3 VIRMA GNG12 GPX4 SAFB A1BG GATD3 PSMB6 ENDOD1 HP1BP3 MATR3 RAB14 SNX6 FMC1-LUC7L2 RANBP1 QPCT NPC2 ARPIN-AP3S2 LUM OLA1 PSMA4 LRRC47 PSMG1 SEC23B ARPC4 SELENBP1 USP7 BOP1 AK2 PELP1 PKP3 CSTF2 PSMC2 UCHL1 ABHD12 MACF1 APEH SUB1 MPC2 B2M DDX19A STAT6 GSS PYGL PSMA1 RSU1 RPL6 ATP5PD LBR YTHDF2 UBXN6 H1-2 HNRNPF TJAP1 ITGB2 EIF3I ATL3 ANK2 NUDT21 FUBP3 SRSF1 FLOT1 TPT1 COPZ1 SRSF3 COQ7 TPD52 EPRS1 EVPL GLUL BRIX1 MTHFD1 APOBEC3F TIMCC IFI30 FBLN2 PRODH RPL34 NUCB1 HLA-DRA EIF3L HADHA SCO1 PYCR1 PPP5C EIF3H SCO2 NARS1 TBC1D24 HSPD1 PFKL PGD CPNE1 AP2A2 PMVK PSMD5 IDH3A SRSF9 S100A11 EIF3A CYC1 EHBP1L1 MAN2B1 UBAP2L EIF2S3B TSFM TBCA RAB1A A2M VWF EXOC8 CYRIB MARCKS RBM15 YLPM1 RAB11FIP2 RPA1 XPO1 GSTP1 USO1 PGK1 SLTM AK3 MYO1B CHD4 ELAVL1 UQCRC2 IFI16 CIB1 SETD3 ETFB AKR7A2 EIF5 DDAH1 CAB39 SET COL6A3 C2CD5 GSTM3 C3 TMEM163 NME2 UFL1 PLXDC2 NRBP1 DMBT1 GBE1 SLC4A1 TMED10 PC HNRNPDL TGFBI PRKCZ CDC5L MCM7 YWHAG TSG101 PRRC2A ABCC3 GMPPB NNT GRB2 CYB5R3 STMN1 SRSF11 ITGAM OAS2 RAD21 RPS18 RO60 MGP STEAP4 MUC1 INTS14 NBAS IAH1 RPS16 FXR2 EMD CNN3 ALDH1A1 HSD17B12 CNOT12 FHL1 ATP2A2 HSPA5 UBE2N ATP6V1C1 LAMP2 CDK5 MAT2A HDLBP SLC35B2 PRKCA HADHB PSMD14 RTN4 PLXNB2 RPL23A SLC25A24 RAB7A KLC1 RPL28 ALDH18A1 ERGIC1 SNX2 TMEM41A HNRNPK NDUFA9 LAP3 LAMA5 CSK DHTKD1 ARHGAP1 SYPL1 ALDH7A1 AEBP1 CLU CASP4 NSFL1C ALDH9A1 UNC45A DAD1 FBLN1 PKM PRPS1 LRRC59 SNU13 LAMB2 IQGAP1 SHMT1 TACC2 PTPN11 IFT54 DCN RPL7 ACBD3 CALD1 RPL9 SEC22B CSRP1 GFUS AP2M1 IDI1 CTBP2 NDUFA13 SRP54 NADK2 G3BP1 VPS13C SULT1A2 RALA FKBP5 CTSG SCAMP2 PCNA CISD3 SUPT5H CCT7 ARF1 RPS25 RDX ARCN1 PRRC1 C1orf116 SHMT2 ENOPH1 KIF5B TCEAL3 GGH LEMD2 ACO1 PPP6R2 ZCCHC12 UGP2 AIP PGRMC1 PITRM1 ATP5ME NT5DC1 NOLC1 RPL7A DNM1L DNAJC13 GANAB SORL1 GSPT1 RCC1 HFE PDIA6 PPIG LONP1 SQOR IPO5 FBP2 SERINC1 ANXA1 UNC13D RUVBL1 PABPC4 FLNA SIAE COL6A1 PSMB7 GNB1 ITIH2 CCT4 ELMO1 KPNA3 MRPS26 DPAGT1 KRT18 MYOF PPP2R2A DSP APRT EIF1AX PRPF38B TLN1 TMEM160 SLPI CDK2 CDC42 MEPCE LASP1 STX12 C5 KNG1 CABIN1 NUP93 CLTB CYB5R1 IRF2BPL PDE12 RPL36A-HNRNPH2 CACYBP PLEKHA5 APOA1 ETFDH MCM5 NUP210 EPHX1 PSMB1 AP1G1 P3H1 GSR CRAT AHCY COL4A1 CRIP1 CD47 BABAM1 HABP4 AP1M1 ARHGEF2 CCT6A COPG1 TMX1 LYPLAL1 DENND2D ZNF638 SEC16A PEX11B HK3 ATP5MF-PTCD1 ACTG1 BRK1 MDK ENG TGFB1I1 HADH SRRT NIBAN2 REEP6 PRDX6 PTGR2 MIDEAS ATP5PB DCXR ABLIM1 H1-0 ATP5F1D UFM1 AKR1B1 MSH2 EEF2 S100A6 PRKAR1A VPS29 LARP1 SMARCA5 ACTA1 HNMT PPID CASP1 SPR RPS3A CAMLG SRPRA ALCAM STIP1 PMPCB NOP2 TACSTD2 UQCRQ S100A12 EPX RPL31 DSG2 FTH1 RPL26L1 HACD3 RAP2B NUP153 PPBP ENO2 VPS35 ITGAV HSPA9 NPEPPS RTN3 CPNE3 SLC25A22 CD99 MYO18A HMGA1 DAP CRIP2 H2AC6 APOBR FLII GPD1L DTX3L NOP56 CSDE1 ATP5F1A QSOX2 RPS23 ATP5IF1 TM9SF2 SHTN1 RAB11B RAB25 PRKAG1 MACROD1 ALYREF HMGB3 STRAP FHL2 LTBP2 EIF4E GLS LYPLA2 RAB6B KIFBP LPP ERBIN DDT ITGB1 NDUFS1 NCLN FCHO2 HNRNPA3 ALDH3A2 GLUD1 NAA15 ASPH OAT FKBP2 SEC23A NES DDX1 MPST HSPB6 SSB RDH14 HNRNPD SRI IPO9 COL4A2 AP2A1 C9 CA3 F12 DLST NUCKS1 EGFR BZW1 SAR1A SRRM1 DDX47 SNRNP70 RPS6KA3 GAK RBM10 CSNK2A3 P4HA1 HEXA LMAN1 AMBP ITPR3 PYGB NUDT9 HSPA1B PRDX2 SLC25A3 PPP6R3 EFTUD2 C1S TMED2 DHX9 FBLN5 CD59 SEC24C COPB1 SORT1 SUGT1 HLA-DQB1 DDAH2 CYB561D2 PDHX COX5B PTGR1 SF3A3 TBC1D22A CKAP4 CCT2 CIT PYCARD PDIA4 RTN2 GNA13 CLIC4 COXFA4 YES1 GNB2 TRMT61A ACO2 ANXA7 GART MYH10 TRAM1 ECM1 NIBAN1 CHCHD3 PTBP3 CRP PI4K2A CAV1 COPS2 WDR1 VDAC2 NIT2 NDUFS2 PAFAH1B1 PRDX4 SUN1 ARL3 SLK ATP6V1B2 EEA1 RAB5C APOD FUCA1 LIMCH1 CARHSP1 PCBP1 BZW2 EML4 HNRNPH3 DNM2 VWA5A LGALS1 CLTA LSR SEC24A ATP5MG PTK7 TUBB MTCH2 PPP2CB STAT1 CFB GAPVD1 SLC12A5 PPIB AP2B1 TUBA1A CTPS1 VAMP8 NPM1 JAGN1 OSBP GOT1 NID1 ADH1B ABHD14A-ACY1 YWHAH RPS11 GOT2 FBP1 PPP1R1B UBA3 NCSTN YWHAZ RUFY3 OGN NCKAP1L MYH9 ISCU TPD52L2 DEK JUP FMR1 DKC1 PALM2AKAP2 CYP27A1 ELMO2 ZNF219 ATP6V1E1 YARS1 AFTPH WDR18 TMED3 SCFD1 TFRC SPRED2 GPX1 SAR1B MIF AFG3L2 TTR GSTO1 STAT3 PDHB OTUB1 RBM14 LPA HSD17B4 SCEL MPRIP EPB41L3 CPVL TMT1A SPATS2L ADSS2 FAM3C AGR2 OXR1 CCDC12 HNRNPM PTGFRN ACTR1A ACTN4 HSPA4 EIF4H NAPG KIF1C AGXT TCEA1 TXNDC12 BPGM TACO1 SORBS1 PSMD13 LIMA1 ALDH6A1 MCCC1 GLOD4 MX1 NID2 TUFM APP SEC24B RPLP2 P4HA2 TCIRG1 ACAA2 FAH FKBP4 NEDD4L ISYNA1 GMPPA GCN1 DNAJC10 AARS2 BCAT2 SNX12 RNASE1 THEM6 LAD1 AGFG2 ACOT9 KCTD12 KANK2 DYNLL1 PGM3 OSBPL8 DCTN2 RPS6 PITHD1 ALDOA API5 MAOA VCP LTBP4 CALM1 RACK1 HLA-DPB1 PDIA3 PTGES3 PSMA5 P4HB PNN IRF2BP2 GOLIM4 EPN3 IFIT1 ILF2 FCGBP ISG15 BPNT1 ANXA2 LAMP1 NUDCD2 XAB2 LIMD1 PAM16 HSPB1 DOK1 SF3B3 FAHD1 HEBP1 CNPY2 FDXR ZNF687 HS1BP3 DPP4 ALOX5 TRIM33 NUP205 IGLL5 ELOB NAGK IKBKB PHB1 PON1 PGAM5 FNTA TAP2 LRBA RPL12 BLVRB PPFIBP2 TRIM28 RPL29 PFDN2 TMEM109 H2AC21 PFAS SEC23IP DPP7 CHLSN SPTAN1 KIAA1217 FERMT3 SNX27 AP3B1 MDH1 THUMPD1 NRP1
Column: NIHMS1523294-supplement-12.xlsx-RA005_Protein-gene
Caption: range from minimal to maximal heterogeneity (Blokzijl et al., 2016; Makohon-Moore et al., 2017) (**Table S3**)

Genes (1615): ATP5F1D ETHE1 PSMD3 LYPLA2 DLAT ROBO1 HNRNPA2B1 NDUFS3 SEH1L SWAP70 CSNK2B RPS19 CHCHD6 EPRS1 ZWILCH RPL12 DBI COL12A1 PSMB1 MCCC2 RPS6 ATIC C1QC PPP5C GAR1 EML4 TBCD HSP90AA1 RPL19 OLA1 ITGAV RBMXL1 GLIPR2 PSMB4 DDOST PRKAG1 NCOR2 NOM1 ME2 PTDSS2 DIDO1 AARS2 PAFAH1B2 EFTUD2 LGALS9 GRB2 SSB PSMA7 PSMB6 TAPBP PLXDC2 ANXA2 ANKRD13B PSMB5 PLOD3 JAGN1 HNRNPK TMEM160 SRSF2 BDH2 CAPG PABPN1 RPA2 HNRNPF SPTBN2 DPYSL2 PPA2 RHOB MIA3 PRPF8 AP3S1 IMPDH2 AASS CSE1L VCL SRSF10 PNKP GFM2 WDR37 CPSF1 MCCC1 TM9SF4 MTHFD1 RPL34 TECR MRPL3 GMPR2 SRRM2 THNSL1 PRPSAP2 ORC3 EIF2S2 LRPAP1 TLN1 RPL8 GPI PSMB2 RPL14 TXNL1 PDLIM2 TM9SF2 PARP14 SLC4A7 S100A16 CAP1 CPT1A MED15 RPL3 KHDRBS1 MDH2 APEX1 CS NEDD4L RAD50 HAUS5 BCLAF1 BIN2 MYOF CD40 NFKB2 PKP1 SYK EIF3I EPB41L3 LCP1 SF3B2 EZR SPTB UTP18 SF3B1 RPS8 GALNT2 U2AF2 UGGT1 BPNT2 ISG15 SIN3A ARCN1 ACAT2 MAP1S HSD17B4 SLIRP SAFB2 XPO1 MOB2 ADAM10 GMPS STAB1 CFH DPYSL3 LSM4 ERGIC1 SUPT5H USP14 KARS1 HSP90B1 IPO8 SEC13 NUP160 ACBD3 GLRX5 XDH PCK2 NDUFB7 IDH2 MDH1 KCTD12 THUMPD1 HSPB1 TRMT112 COPA USF1 SERPINB1 STAT6 ARHGAP26 LYPLA1 FYCO1 PSMA3 UGDH PES1 DHX30 PSMD12 RPS3 H1-0 SMARCE1 LGALS8 AIP ALDH18A1 TARS1 ABCD3 LAMB3 IVD PLEKHO2 SNX3 LONP1 ZNF579 ADA CHCHD3 AAK1 MCM3 PPM1G UGP2 GLS COPS6 PMPCA ZNF436 LMAN1 NOP2 PAPSS1 SPPL2A DHX16 CAPRIN1 CPT2 RBM26 SMARCB1 CEBPZ DUT ACTR1A NLE1 ELMO1 KRI1 NCEH1 YWHAQ SRD5A3 YARS1 POGLUT1 AAGAB RO60 DSC2 YWHAG EFEMP1 STAG1 PPP1CB ALDH1A1 RPL7 SUMF2 ANO6 NUDT5 PLIN3 DARS2 ACAD9 CHST14 RPL11 PFKP HACL2 HNRNPL EGLN1 BCL3 RPP30 TPI1 CYP1B1 APEH BAZ1A RRP1 MCM7 CEPT1 ACIN1 MYL9 SMAP1 COL14A1 RAVER1 HSD11B1 RSU1 PPP6R1 TMED2 SPTBN1 STC2 TGFBI CYB5A RAB6A HSPB6 LAMTOR3 NPEPL1 ATP5PB KIAA1217 CHMP4B LAMC1 SEC14L2 GSS ARPC3 FECH USP5 CCDC47 RPL18 PLIN2 EPCAM DHX9 IRF2BP2 ACTN1 STOML2 GYS1 SLC25A22 SNRPD2 CRNKL1 GAA EIF4G2 SPTAN1 TRIM28 EIF3L FBLN1 SF3A2 RABEP2 EHHADH CP ZNF217 SNRPB2 GATD3 LPXN HLA-C NUP37 MTA2 WDR43 PGD SEC23B WASF2 CCT6A ITGB1 MTDH ARMC6 RPL7A LPCAT1 AFG3L2 DLST LMNB2 APOE NDUFA5 PDXK TTLL12 IARS1 TPD52L2 HADHA EIF5B NIBAN1 MCM5 IPO5 HNRNPUL1 KIAA1671 IFI35 SERPINF1 MYO1C FAN1 CYC1 DSG2 RRP9 RAP2B RDX NHERF1 RBM12 THOP1 PDLIM5 NHP2 ACAA2 JAK3 DSP DLD USP4 RBP1 RPRD1B ATXN2L MX1 PARP9 CNN2 TAF15 STUB1 STIP1 POLR1D UCHL5 DDX55 SDHA CRYAB LY75 RPL4 CLIC4 LXN GALK1 TBC1D17 ATAD1 ABHD12 SDHB PRRT3 HIBCH MYH10 METTL13 AMPD3 CISD3 SLC30A7 DTYMK NUP214 MAL2 FLNB COMT TFG PGM2 ABI1 SCO2 LGMN PDK1 DERL1 WDR18 XPO4 NDUFS8 BAG2 NCLN SHFL DPH5 PTBP3 AGRN APOL2 DIPK2A TPR SPATA20 GRHPR CNN3 COPB2 ATP5MG RAB5B RPS18 ACADVL HBA1 TJP2 HEATR1 GOT1 FBXL8 PSMD5 APOD ENG PSMD6 ZMYM2 SMAD3 MAPRE1 PARP4 PAK1 ZC3HAV1L VAMP8 SEC63 RSL1D1 DLG1 DARS1 SVIL PML POLR2A MEX3A NBEAL2 CNOT1 APP PITRM1 UBE2M LTA4H S100A11 PSMB9 MCM2 PSME1 CLTA FXR2 RPL5 PTPN23 ACO1 DCTPP1 EIF3D ABCE1 MYO1E BDH1 PDCD6 ARMH3 RPL9 QDPR VASP TMED3 CKB SEC11A TRAF2 ZNF638 SCRN1 ARSA HSPG2 ANXA5 LGALS1 MTREX AEBP1 CMBL SCRIB EIF5A PSMA5 SCAP PKP3 ARPC1A SH3BGRL3 THUMPD3 YLPM1 PSAT1 CAPZA1 SPATS2L APPL1 CCT7 CTSZ HK2 PLBD1 TSG101 DDB2 PKP2 EIF3A RCC2 XRCC5 NME3 CTBP2 PYGB HLA-B FN1 NPEPPS BUD31 CCT3 NOP58 XRCC6 STX8 PHB1 ZC3HAV1 TRNT1 TMEM43 ECHDC3 AP2S1 RPL17 PSME3 RBM15 MYH9 VWF DDX6 INPP1 ATP5PO SH3BP1 SMARCC1 CSDE1 SHMT2 IDH3A RPS9 SUN2 SLC35B2 TELO2 RAB35 HOMER3 PSMD1 MGST2 HOOK2 RPS13 ACAT1 ALB APRT MIF ACTR2 PDIA6 TIMM44 ADAR KTN1 FBLN2 UQCRC1 BLVRB TIMM13 COX6A1 CRTC2 BRK1 RPS15A RPS23 NUP43 PPIB EIF2B4 PCCA TRAP1 ATL2 NOP56 DDX24 SLC25A1 DDX46 RPL28 BCR PTGFRN ACSL3 COL5A1 FKBP2 HEATR6 SELENBP1 PDE12 EEA1 SACK1H USP13 HSP90AB1 GPD2 WWP1 VPS36 CIRBP ATP5PD SCAMP3 DES EIF6 BLMH SRSF7 PPFIBP2 UBA2 NID2 ANXA6 FLAD1 MCM6 SPINT2 VIM ARPC5 DDX21 SEC23A MAPK1 PRPF6 HSPA8 GLB1 GNL1 IFT54 SAFB SSR3 TRMT61B SF3B3 GIGYF2 LMNB1 MRC2 LAMB2 ITGA2 DCXR FUBP1 GATM PICALM HSD17B13 FTSJ3 REL CTSB ATP6V1H RANBP10 PIK3R4 G3BP1 IQGAP1 LGALS3 RIPK1 SLC25A10 HYOU1 VCP ALYREF AIMP2 GLOD4 HCK ANXA1 PCBP1 RAI14 GOSR1 PTGS2 COL6A1 RPL15 ARK2N CAT SUPT6H PUS1 IARS2 ABCF2 CLU EEF1G RAB5C IGF2R MRPL39 RTRAF POR LAMA2 TAP2 FERMT3 FSCN1 NOAZFP FARSB MRPS14 PDE6D PALM2AKAP2 SGTA AHSA1 EP300 DDX50 YWHAB CPS1 C3 PXDN EIF4B TUFM SART3 GART TYMP IFIT3 MRTO4 IER5L TMPO PAAF1 COL6A2 TARS2 CARHSP1 TNS1 UQCRC2 DIS3 NIF3L1 TKT LARP1 TPM4 SAE1 CAST LUZP1 SAMM50 SNX27 MYH11 UBL5 NHSL3 ADO BMS1 CPVL MTOR MAT2A PSAP ADH5 POLR2B PDS5A VPS35 MSTO1 OCIAD2 NOL3 MRPL4 ASAH1 CORO1B MOGS RPS3A ARHGDIA FDX2 PDHB IGF2BP2 SLC2A1 TAGLN CCDC50 ACP1 FLYWCH2 OGFR KPNB1 UBE2O ALDH9A1 SRSF9 WFS1 TBCB TIMMDC1 PRDX6 NUP98 SCD5 GFPT1 PPP1CA CTTN RARRES2 DCTN2 PSMA1 UBR5 ARHGAP18 PFKL IGFBP2 THRAP3 ATP5PF FKBP4 RSF1 COL6A3 COX7A2 PPTC7 SACM1L ILKAP HDGFL2 SARS2 UBA5 LAMB1 COPB1 ITIH4 PSMD8 ATP5F1B ZC3H4 RPA3 SCLY CD163 HSPA4L RAB14 IAH1 AMPD2 EI24 BZW1 PLCB4 RAP1GDS1 FARSA YTHDC1 SNRNP200 HNRNPH1 PPP1R12A TSLIG3C TP63 MEPCE NDUFA10 ATP2A2 CSTB CUX1 BID RPIA TOR1AIP1 PTBP1 SRA1 PAICS SRSF5 RPL13A ABCC1 WIPF2 ERC1 RPL18A GSK3B PDIA4 DGLUCY RRBP1 MVP MPST PRDX3 LAMA5 LMO7 UTRN CMAS SQSTM1 MCM4 HNRNPR TIMM9 GRSF1 FBL CSTF2T IKBIP AGL CD59 DDX17 U2SURP GSTO1 DDX18 ARPC2 IFIH1 IDH3B SRP9 NUP54 GOLGA3 GSTP1 CNKSR1 NCOA5 TRMT2A NCK1 HOPX NSF ZC3H14 PGLS PSMC6 NMD3 DDX31 BCAT2 SFPQ DHX36 IDH1 EIF3F NEK9 SCAMP1 NUP155 LRRC59 EPPK1 TADA2A HIP1R VWA1 SF3A1 PCNP TNC SEC61B KANK2 NUP210 ZFYVE19 CLTC TST NUP133 SRSF3 RBM17 PLBD2 ZNF598 AARS1 NOC2L COX5A RPL6 RPS28 DHX29 HNRNPM NDUFA13 MAN2B1 ENO1 EIF4A3 PDLIM7 IDE PTGES3 PSME2 CASP1 LPP WDR1 TCP1 VPS11 RABGGTA COL1A2 CCT8 UCK2 TF PPP6R2 ERAP1 PRKAR1A TMEM41A CLMN TMEM205 PNP CCL20 SLC1A5 UBA6 SRSF1 STAT1 ALKBH2 SEC24B YWHAH CTSD POLR2E MAT2B CORO1C PSMD9 TRIM65 SF3A3 TPP2 MYEF2 MYH14 INTS1 USO1 MICAL1 A1BG MATR3 PHF5A ESYT1 NECAP2 STRN4 KCMF1 AP1G1 CPOX AUP1 EIF3B SCCPDH MNDA ALDH1B1 RELB EML2 CTNNBL1 WDR33 RPS12 PPHLN1 MTCH2 HCLS1 RTTN P4HB MAPKAPK2 LASP1 CPSF7 F11R BRIX1 HSPH1 HSPA4 CD5 RXFP1 PRDX2 EGFR ZC2HC1A BCL2 MCAM ARID1A SERF2 HM13 UBA7 NUDCD2 COG5 RPN2 CARM1 SFTPB PA2G4 ANXA11 ATL3 TRAF6 HAGH IRF2BP1 HNRNPH3 LYZ PRRC1 DDX47 UBAP2L CAND1 HDAC4 TES MRPL47 UMPS PSMC4 PPA1 DDB1 OTUD4 ITIH2 DBR1 LRP1 RCC1 ILF3 TPM3 CPSF6 NUP35 PSMB8 DEK SMPD2 ITSN2 VPS18 UFL1 PRDX5 SAMHD1 PTPN6 RBM14 GOSR2 RECQL5 SFXN3 RPL26 CKAP4 HSD17B12 WARS1 CCT4 FDPS IPO7 PDLIM1 IFI30 XPO7 PMPCB RECQL DPCD ZNF148 MESD LRPPRC CTSC NUMA1 TGM2 CES1 LDHA MSLN TARDBP PDLIM3 PPM1F GGT5 NUP88 NTPCR DCAF7 RPL26L1 TSPO ZFAND6 HEBP1 RPS14 ARFGAP2 OCIAD1 NUP153 HMGCL SLC25A46 AP3D1 MACF1 PAPSS2 SERPINF2 FKBP1A JUP UBR4 NUP107 PDHX CCAR1 RAN RAB13 DSTN NT5C CORO1A SMC3 ACLY MYBBP1A OAS3 DDX54 TBCA PLD3 RAE1 DDX27 CROCC RRAS2 SNRNP70 TNFAIP2 ABAT COPS4 KRT19 AP3B1 FN3KRP PRPF19 GNB4 SRSF6 ECI2 SMU1 PRPSAP1 PSMD11 TBC1D10B LIG3 ETFA IMMT MYO6 PSMC3 TFRC SYNE2 TOMM40 ERMP1 ILK SORL1 POLR3E NUCLEOLIN RPL13 RPS11 ZFAND1 COL7A1 RARS1 AKR7A2 GTF3C1 PCYT1A CNN1 ICAM1 ACO2 NDUFV1 ECH1 LYPLAL1 PAWR PELP1 NOC4L EMILIN1 ARHGAP24 BAG3 PSME4 RNPEP UBAC1 SPR PFN1 TALDO1 LRRC10B CYB5R1 PEF1 LUM PRKAR2A ALCAM RAB3GAP1 ACTL6A SMARCA5 NDUFB4 SFXN1 GNG12 PIPOX TJP1 APOB STT3B EIF4A1 EIF4G1 NES PCMT1 RPS21 AKR1A1 TJAP1 PTPN11 XRN2 TIMM50 MRPS26 PPP1R18 HSPA2 CALD1 PRELP CSRP2 COL4A2 FCER1G DIABLO NF1 CDC73 HLA-A ABHD11 SETD2 C1QB DDX5 ARHGAP1 EXOC3L4 MARK3 ELAVL1 STT3A MRPL19 NUP205 PTGES FLNC CALM1 ZC3H15 RAD21 EIF3M CLPTM1 MFAP2 PTMA POSTN VAPA IL4I1 PARP1 PPIE USP7 STOM SHMT1 GMDS PYCARD SART1 LRRC40 LGALS3BP SF1 TAP1 AP2A2 BPTF PTPRF GGH UQCRB KDM1A CRTAP MRPL38 CCT2 HNRNPAB CDK5RAP3 CDC42EP4 EHBP1L1 RNF114 STAT3 ADRM1 IRGQ PCYT2 H2AC21 LRBA TMCO1 BICD2 CNOT12 SYNPO2 AK2 SLTM UPP1 PPIA RNH1 DCPS SNRPA1 HSPD1 ALDH3A2 PRKCI DDX39A NFKB1 RPS16 SNX6 CCT5 ITGB2 RUVBL1 ACTN4 ARHGDIB FGA PMVK EIF4H NPM1 TXNDC5 UNC45A P4HA2 PAK2 DBNL PGM1 ALOX5 PAXX SND1 RAB2B DBT FKBP3 LTBP4 PAPLN DHX15 PRRC2A PRMT1 HLA-DQB1 TPRKB MRPL22 WDR77 RPL36 APIP RAB10 ACSS1 PGRMC2 QSOX1 ABRAXAS2 CD2BP2 NNT LTBP2 NSFL1C RPN1 LTF GNL3 QNG1 BOP1 DNM2 ACAP2 SURF6 BPGM SRP14 ABCA3 PSMC1 FAIM VARS1 LARS1 COX6B1 SURF4 NDUFS1 ADNP FAF2 PRKCSH NDRG1 ALAD DAZAP1 ABHD10 COPS8 PSMD7 KRT7 STARD10 FBN1 RPL22 PSMD13 NDRG2 DGKZ APOBEC3C VTN C4BPA HNRNPU HINT2 LSM3 ATM IST1 NSUN2 WDR6 LSM14A PPP1CC RFTN1 DERA ARAP1 IGFBP3 POLR1C NPLOC4 CAMLG RANGAP1 ITPK1 LUC7L3 LAP3 LSM1 ITPR3 ALDH4A1 ALDOA GSN CSRP1 TMEM33 LAMP1 MCMBP AGPAT5 DYNC1H1 RAB7A RUVBL2 FABP5 ITGB4 KRT18 TPP1 EEF1D GCLC NBAS EIF2D DHTKD1 PPCS KHSRP IDO1 TAGLN2 GTPBP4 PRRC2C MRPL28 EEF2 GMPPB IGFBP4 RPAP1 FIP1L1 MSH2 SRM CRAT SUPT16H PFDN6 RCN1 PLEKHA5 WDR4 IGF2BP3 EIF4E PKD2 ISCU BTF3 S100A6 ECHS1 EPB41L1 ARL3 PFAS DBN1 PSMB10 AK3 CHMP1B PSMA6 THY1 UBXN7 TNPO1 PIP4K2A NHERF2 ATP5F1A NUCB1 NSUN4 SUCLA2 RAB3GAP2 ASPH MMUT ERP44 ATP2B4 PGAM5 RNF213 AGFG1 RPS2 GRN TSTD1 TSFM UBA3 TRMT61A PTPN1 SORD M6PR RTN4 RBM6 SAR1B DPP7 FDXR CTNNB1 ATP6V1A NCKAP1 SSRP1 MRPL49 PRKDC WDR91 SRRT PLEC YWHAZ SEC61A1 MACROH2A1 MRPS25 NIT2 ETFDH RPS5 A2M FGG PSMB3 MRPS2 HTRA1 HSPA9 RPL31 NDUFA9 HSPA14 GSK3A TUBA4A RPL30 ITGA3 SCRN2 LIMA1 LRRC47 TXNRD1 PUF60 CYP2E1 EDF1 RRS1 ANXA7 PHB2 FAHD1 NFKBIE GPX1 PPP4R1 SMG9 TACSTD2 NUDT1 KRT8 ADSL RRAS SYNGR2 FBXO7 RPS29 ACTR3 CXXC1 CAMSAP3 PYCR1 PTPN12 PDP1 TMTC3 TNFAIP8 SEC62 CHD6 BSDC1 NID1 SEC31A CAPZA2 COL1A1 PSMC5 PHGDH EFHD2 CSTF3 SYNCRIP LSS CHAF1B MAPK14 CNDP2 LAMA3 PEPD PRODH CLIC6 AVL9 ANXA4 CRYZ CASP3 FAT4 TOLLIP GLUL HADH KRT15 SERPINH1 HNRNPA0 DPP3 VCAN HAT1 EMG1 RAB18 API5 CARS1 RPL32 NOLC1 MRPS34 EVPL SLC3A2 ITM2B RALY HK1 EXOC1 MEAF6 FASN DPM3 COL18A1 HEXA NUP50 SZT2 ILF2 SON DYNC1LI2 APOBR COASY CACYBP OPLAH VMA22 GAPDH H4C1 PLEK ZNF622 P4HA1 PCM1 AKT1S1 TRIM25 ORM1 CCDC124 TRA2B CDH1 GALT PTK7 EIF2S1 HBB PREP SUMO1 HDLBP POLDIP3 UPF1 HSPA5 BSG ZFP36L1 TRIP6 WDR70 ERH DDRGK1 CTNND1 SERPING1 SLC25A13 EHD2 FTH1 PDIA3 LSM12 ALDH16A1 UHRF1 EXOC8 DNM1L PSMC2 COMP FXR1 PHPT1 RPL36AL DDX39B TRA2A BUB3 HSD17B8 SPCS2 ARHGEF2 GOLGB1 GGA2 SPTLC1 NIP7 ATP13A4 PSMD2 RELA OPA1
Column: NIHMS1523294-supplement-12.xlsx-RA006_Protein-gene
Caption: range from minimal to maximal heterogeneity (Blokzijl et al., 2016; Makohon-Moore et al., 2017) (**Table S3**)

Genes (69): ABCE1 OAS1 ADAR IFIT1 HLA-G IFNA14 OAS3 IRF7 IFITM2 OAS2 GBP2 IFNA4 IFI27 SOCS3 IFNA21 IFNB1 IRF1 IFNA16 JAK1 IRF3 IFNAR1 SOCS1 IRF8 IFNA5 USP18 IFITM3 PTPN1 IFNA17 HLA-F IRF2 IRF4 IFNA10 STAT1 IRF5 IRF6 PTPN6 IFNA8 MX2 HLA-B HFE HLA-E XAF1 ISG15 EGR1 IFNA1 STAT2 IFNA6 IFITM1 IFI35 PTPN11 SAMHD1 MX1 IFNAR2 RNASEL HLA-A BST2 IFNA2 RSAD2 IFI6 HLA-C IRF9 TYK2 IP6K2 IFIT3 ISG20 IFNA7 OASL PSMB8 IFIT2
Column: NIHMS1523294-supplement-3.xlsx-alpha_A3A-IFN_alpha_A3A; NIHMS1523294-supplement-3.xlsx-alpha_A3B-IFN_alpha_A3B
Caption: three independent LUAD datasets (Imielinski et al., 2012; Jamal-Hanjani et al., 2014; Network, 2014) (**Table S5**)

Paper: PMC6461561 (part 4 of 5)
